Paper: PMC10965919 (part 5 of 5)
Gene lists read by software from the paper's tables and supplementary files (Rummagene). Names were converted to human gene symbols, whatever the organism studied; row order is not kept.

Column: 41467_2024_46817_MOESM4_ESM.xlsx-15_cFDR_genes-Unnamed_10
Genes (2248): PAFAH1B1 FAM186A PLEKHA1 JAZF1 ANKRD44 RNF145 SP9 NUTM1 RAB5IF MCM9 PHAF1 AFF1 PHACTR1 NEUROD2 CTRL RBKS EHD1 ACADVL CADPS2 SATB2 TRADD MYG1 EFHD1 MAMDC2 NHEJ1 DMAP1 SPCS1 DEMA1 GALNT13 EPN2 CWC27 SMDT1 KANSL1 MYO5C RASA3 CYP4B1 PIAS2 PSKH1 C12orf42 CENPM CHST4 CHST2 CDH13 NPM1 TMEM131 MAPDA ERI3 AIG1 PBX3 CREBRF STAU2 CETN3 TUSC2 CD40 SGCZ ARPP19 STRN LPCAT4 PSMC3IP H2AC11 RBFOX1 KLF7 ROBO2 RAP1A ARHGAP18 GSDME SLC17A2 COA4 SRP54 CHAC2 PACSIN2 ZKSCAN4 CASP3 IRF3 OSBP2 EFNA3 PMVK TBC1D12 EFCAB6 CZIB ASF1A CA8 EIF2AK1 CMTM5 SNRPC IFT81 LRRC37A2 ATP6V0D1 MFAP3 H4C3 VCAN LSMEM2 COG8 BCL2 KLHL22 NRP1 USP4 SLC39A1 VPS8 LY75 PRKN RNF175 INO80 ELOA2 ENOX1 GABRB1 INPP5B AMT KLHL20 PKNOX2 CCDC85A ELL WTAP ITPRIP WASL MAPK3 ARHGEF10 CRTC2 OSBPL7 TSNAXIP1 BMP6 MYO9A NUP160 CCDC188 SYNGAP1 FBLN7 SLC17A4 SLC7A6OS PCGF3 UTRN SLCO6A1 TMEM200A RETREG2 BANK1 PTPRT SPIDR SLCO4C1 TLE4 RNASEH2A SAMD3 SPATA17 SLC23A3 PDZRN3 CHMP1A ANAPC7 PCGF6 RRN3 MVB12B ANKFY1 CORO7-PAM16 UBQLN4 NDUFV2 ILRUN GBF1 IL20 ATP5MC1 TP53BP2 OGDH ARHGAP20 NOD2 CRELD2 IST1 RAB6A GPX6 COQ10B MCM4 CHMP3 VPS29 NRXN1 AGRP TMCO6 MAGOH FARSA NUDCD3 LRRC4 STK31 FAM120AOS TBC1D15 TMEM243 PSEN1 ANKRD10 CCAR1 KCTD13 KIAA0040 GLG1 POC1B-GALNT4 DIABLO LSAMP MED27 SLIT2 HFE NUS1 SPOCK3 HARS2 MSMO1 FSD2 CYP2C19 CIMIP2B APBB2 PSMA6 KIAA1671 TMC5 FGD3 H3C12 CRYBA1 CHRM4 MNS1 TAT MSL2 SP6 TEX14 PDZD7 TMEM222 ACTR1B SCRIB WBP2NL KIF21A ENKD1 ATOSA PEX16 HEATR5B SPTSSB MYO1A NEBL ABCB9 SPINDOC FEZF1 ZNF445 CSK SIAE CTNNA1 DST RALBP1 ZSWIM5 DHX38 L3MBTL2 PGBD1 HNRNPK TOM1L1 ZDHHC2 ARFGAP2 TRIM33 PPIL2 POLRMT NR1H3 DSCAML1 AGFG1 SKA2 PIM3 GPD1 MARCHF3 FOXG1 PRPSAP2 LRRC56 ATG13 BAG5 CGA TMEM245 CRIP3 ACCS PSD3 OSBPL10 GSTO1 B3GNT9 SHROOM3 NMD3 ZNF660 ZNF627 TCAIM TNRC6A RPAP2 TRMT2A CNTROB CACNA1S BRINP3 CUL3 GAPT CHTF8 NCKIPSD TIMP3 ZDHHC8 CSDE1 SETD6 COL4A4 UMPS BLTP1 MPL C21orf58 XPNPEP3 KLHL29 NIBAN1 CELSR3 PCDHA6 GALNT4 CPD PRIMPOL RXRB TMEM14A ADGRV1 NSUN6 GLDN DNAAF3 NSG1 AREL1 STAR MRPL40 SLC35G2 RABGAP1L ARPC3 GULP1 WDR83 GKAP1 CENPL RFTN2 HMGN1 PLPP5 SENP8 NCR3LG1 TUBG1 VRK2 SLC17A3 CCNB2 CACNG6 DCAF12 SORBS3 GSS CREB1 H1-2 KIF2A MAD1L1 ZNF513 ZEB2 FMC1-LUC7L2 KCTD10 KRTAP5-3 C9orf57 CYP19A1 SLC39A8 AGO1 PLEKHH3 ZBTB9 KRTAP5-1 SF3A2 NRIP1 MYO1E DIP2A GRAMD2A CALN1 CYP2U1 WNT4 PCDH7 PFKFB2 SCYL1 SF3A3 PLA2G3 LARGE2 GPR15LG COMMD10 AGBL4 SH3RF1 NUP210L CNOT7 RAI1 FOXP1 MAPKAP1 COX8A SMARCD1 ASXL3 PCDHA4 C1orf54 C6orf163 YLPM1 ANKRD36 CPLX3 DPYSL5 MAEA MFSD2B CSNK1G3 NOL4 TMEM106C LRRC36 ELAVL4 TMEM89 ELP5 CYLD CDH23 DCAF4 OR5V1 RTN4RL2 SULF2 CARMIL2 PHLPP2 C15orf40 FNTB RC3H1 MSR1 MINAR2 TTLL8 STARD3 TTLL11 WDR55 CACNA2D4 IMPDH2 ABT1 GLT8D2 UST DND1 SMIM8 TMEM63B B3GALNT1 KIAA1549 GINS2 HMGA2 MVP ZNF35 LRFN2 HSD17B8 ADAM22 ARL17A RANBP3 SCAND3 CERS6 PCDH15 CCP110 AKAP6 SREK1IP1 WNT2B ANKRD12 CDK9 PREB NCOR2 SLC39A7 PMFBP1 GSE1 EMCN CDH12 PMS2 KIF6 TMEM258 PAH DGKG RABEP1 ADPRS OSM PRC1 SLCO3A1 SNX31 RNF111 CACNA2D2 LMOD2 IFT172 CSTPP1 NDUFS1 PPP4R1 BCAR1 SPTLC1 GMEB1 PINX1 ASAP1 POLH SERINC4 HP1BP3 MLKL FBXL2 DNAJB5 MPPED2 FGFR1 STOML2 NXPH1 TERF2 NKX2-4 CSF2 C4orf36 ADAD1 TSPAN16 DNAJC19 MDM4 MORF4L1 NMT1 PAPLN CFAP206 ATAD2B UBE2G1 AAAS MDGA2 CYP7B1 ZNF207 NDUFA2 TMEM170B ATP5MC3 OSBPL3 R3HDM2 PCDHA1 TNFRSF11B USP42 IL2 TRAPPC1 DYNC1I2 DESI1 ABCC10 SLC22A7 NCOA5 TMEM192 SLC5A11 AUTS2 UVSSA HYAL2 PRKCH MAST1 ADM5 LPP DHX35 FSIP1 ZNF852 ARHGAP27 ZNF365 MED19 CD300LG HSP90B1 GDPD3 SOWAHC GOPC ZFAND2B STMN3 PHF21A EIF3B EXT2 CALD1 TMEM202 SFRP2 UQCC5 DAB1 OR2B3 PSMG1 MAMSTR TNFRSF6B EXOC4 DKK1 PYGO2 HNRNPD H2BC1 RDH16 DLL1 SLC25A17 COL11A1 SEMA3D MYO5A C1orf146 POLR3B SCAPER RPTOR QNG1 KRTCAP3 RFX7 CTBP1 CKMT1A RUSC2 GPN3 KDM4C FAM120A KIAA0930 ELL3 WDR83OS MVK RYR2 CD302 REEP2 ANP32E MARK2 PTPRJ CCDC68 BATF2 ARHGEF2 ZBTB48 NRGN PLEKHB1 OR2W1 ZC3H6 UQCC6 FBXW12 LRP1B ABHD17C PHF24 SCRN2 H2BC15 PRSS55 BTBD18 RTBDN SEPTIN4 BTN2A1 CR1L PMM1 ALG14 TSR1 CTNND1 ZNF385D SOX7 EIF2B4 PLXNB1 SH2D5 IGIP PSMD11 CISD2 SEC31B RAB8B CES3 SIRPG GRID1 MYO15A CACNA1D TTLL6 ZKSCAN3 HSPA12A CPNE2 DGKZ KCTD21 PACRGL NDUFB8 RAD51C SLC39A10 IGSF9B PPIP5K1 AP1G1 BCL2L12 PRICKLE2 THUMPD3 CDC20 FIP1L1 LHFPL3 ABCD2 HSBP1L1 FAM216A TIMM50 RAB5C DPCD SLC7A1 SLAIN2 VIT P4HA3 TUBGCP6 MYRF PRKCZ MACROD2 GFOD2 PTPRN2 RLBP1 CCDC122 BPTF SCML4 FNIP1 XRCC3 ADCY1 PRKDC SLC9B1 EIF2B3 PID1 FMN2 SPHKAP ZNF638 CXXC5 NT5DC3 SNX17 KCND3 DNAJA3 SIPA1L3 MADD CYSTM1 ATF2 CFDP1 PSMA2 CD8B H1-4 GDE1 TSNARE1 FBXL17 TTC39B IP6K3 TAOK2 CLEC18B KIF22 RPAIN WDR82 TXNL4B NDRG4 HSD11B2 VWC2L GNA13 TRA2B GATAD2A DDX27 HIRIP3 LCMT2 B4GALNT2 C2CD3 PPP1R14D NSUN2 UCP3 CDKL1 SLC68A1 NT5DC2 VASN CACYBP BCL7A HCN4 PHF2 ZNF311 SRR CADPS SLC5A10 GRM3 DPEP2 FGF21 TGIF2 BSN DLG1 MBLAC2 GRM8 C3orf49 LRRC71 PDIA3 SH3GL3 SFMBT1 RGS6 B3GAT1 PSMD6 H1-3 STIMATE-MUSTN1 SNX8 PPRC1 ANKRD11 HIVEP2 ZNF322 SYT12 CACNB2 THAP3 QKI CBFB PRDM7 ZBTB34 PEAR1 HAT1 PLK2 ATXN1 IL19 ITSN1 BTN3A3 RPS17 SEC11A SHMT2 SHANK3 RHBDD1 MANBA ZSCAN31 ARL14EP ZSCAN29 ITIH1 MYO16 TRIT1 FCF1 SGCG DNMT3A LRP4 MPP2 GLB1L2 GFRA3 CPNE7 MFAP1 DOT1L FURIN STH SPOPL ATP6V0A1 OR2J2 ENG NRN1L BHMT DNASE2 ARL5B SMC5 BORCS7 POLL SIKE1 BTN3A1 METTL21A CXXC4 NEK1 NTN5 SRPK2 CD8A SRD5A1 EMILIN1 HIRA CGREF1 NPC1L1 JMY CRB1 CARMIL1 RPL13 NFASC RORA ARMH1 STAG1 TRAM2 NWD2 MYBPC3 PDXDC1 PLEKHG2 JADE1 HNRNPA0 STRC ZCCHC14 USP19 FHIT CNNM2 IZUMO4 CEP120 DNAH10 PPME1 PPM1E DHODH PLCH2 RAB27B RAB3C SBNO1 NAALADL2 TOP1 TEX9 CLTA NFATC3 PCDH9 SMG6 MTF1 GLMN GJB7 ARHGAP12 NR3C2 MRPL48 NKX1-1 DAXX QARS1 CDKN2C PAK2 RALGAPA2 LZTS2 TADA2B ZNF165 ZNF664 MAU2 BAZ2B DLK2 DHRS4 SP2 SNTB2 GSTO2 NAB2 PCDHA8 NEURL1 ADIPOR2 SMIM20 TNN DCAKD WDR26 PTPA ZNF423 HSPE1-MOB4 CD164L2 ARFGEF2 HSD17B1 FGF18 COL7A1 DHPS GTF3C2 C11orf86 HEXA ATL3 H4C8 TRNP1 KLF10 SERPINI1 THAP11 MGRN1 DAAM1 CYP17A1 ZNF391 SREBF1 CREB3L1 DNAH7 WDR6 RUVBL1 EPHA7 IHO1 TLE1 GPATCH3 PLEKHM1 CENPT LRRTM4 GOSR1 MAPK1IP1L ZNF623 XBP1 KIFC1 GPM6A TENM3 ANKRD45 VTI1A TCF12 AP3D1 OR4S1 TCAP AMZ1 DERL2 LRRC37A CCDC71 PLEKHJ1 ANG FXR1 PRKD1 DRG2 GPR52 PGAP3 AGBL5 OGA VPS35L PCDHA7 FOXO3 C1orf210 PIK3R1 NGF CDIPT ZFYVE1 MTMR7 GPC5 GIT2 LAMB2 ARHGAP40 STAB2 LDB1 FRYL NT5C2 PPM1G EMB H2BC11 ARID1A ESRP2 DBF4 RNF103-CHMP3 UBP1 NMB PCDHA3 NKAIN2 NOL4L FSHB CRHR1 APH1A HIC1 RILPL2 RTN3 ISL2 HECTD1 HYPK PPDPF H1-6 PTMS PCNT PBRM1 CACNA1I KRTAP5-2 KLC1 GPR75 ITIH3 NIP7 KCNJ13 LRP8 DPF1 JUNB OR14J1 C1QBP LRRC8A LRRC4C PDE4B DIP2B SACS LHX3 GVQW3 COL8A2 TRAF3IP2 SRRM4 DEF8 FAF1 TOM1L2 UTP4 THRSP OR2J3 FAM227B TET1 WNT3 USP28 MMP21 PAAF1 NICN1 BBX ABHD1 BABAM2 MAIP1 KAT5 SSR2 CREB3L4 TUBGCP4 OR4A47 CHRNA5 SERPINC1 TRIM37 EBF1 TCP1 WDR73 LGALS9B NFIB OASL LAMTOR2 IGFBP2 HARBI1 TWSG1 BOLL DGCR8 PPP6R2 HMOX2 KDSR ZNRF3 H2AC13 IL17REL C5orf63 RAB5A MYO1D GNB2 EPHX2 PPP3CC DOCK1 CALB2 TOPAZ1 CDC42SE2 RBM6 PGM3 FGF22 YWHAE YBX2 HOMER2 ACE TNFRSF13C PPP2R5B SDK1 ADCY9 COPS2 WSCD2 MOB3B PRKG1 TGM7 ZNF19 TRMT61B DALRD3 C22orf39 AFG1L NRBP2 CDIP1 RAMAC ATXN1L VPS18 HTRA1 LRCH1 SLC9B2 TMX1 TRANK1 SLC9C2 SLC10A4 DMTF1 EVI5 KHK STUM TRMT9B MOB3A CHD2 DLX1 CYP2D6 SP4 DPH1 SEPTIN10 FOXN2 PHF5A RARB EFNA4-EFNA3 SLC37A4 THRB GHDC KLHDC4 ZFAND6 SNX19 TRIM38 OLA1 LETM2 PPP2R2B ZKSCAN7 DVL2 CENPU TTC12 MSRA HARS1 WDCP MPHOSPH9 PSMA4 FAM184A MOV10 H1-5 CUL9 RAB11FIP5 DDHD2 DRC3 ATP5PO RCCD1 MYO18A TDG NEK4 MAP3K12 FOXP2 SCARB2 PIK3C2B PRDM16 SEMA3A SACK1D ZMAT4 PFDN1 SOS2 ITIH4 GRB10 POMC NEMP1 HIVEP1 AMH KDM3B DOC2A DNAJB13 MRTFA ZBTB22 MAPT LIMA1 ANKS1B APC2 FOLH1 GTF2A1 SLF2 AP3B1 KCNJ11 ANKRD63 FGF8 MAD2L1BP ARHGEF3 EDRF1 FHOD1 F2 ADAMTS6 CCDC117 METRN RFT1 NAV2 UBLCP1 RELA QSOX2 PCDHA9 MLX APH1B ARFRP1 SF3B1 CDK5R1 PANK1 HNRNPH1 ZNFX1 TBC1D5 SNX15 LARP4 PITPNM2 PPP1R21 TP53BP1 LY6H PPP2R3A TPPP3 CTDSPL SEPTIN3 EPB41L2 POGZ PRKCB KCNG2 HSPA9 CIMIP7 ZC3H7B CDC42BPA FOXR1 PRKD3 TM6SF2 BCL11B TXNRD1 CCDC175 ITPR3 FUT1 BRD1 B9D1 CDHR1 ELMO3 BNC2 CCDC92 MAPK7 DNPH1 RPS27 CHRNB4 PGM2L1 NAT8 C9orf72 SPATA2L OPRD1 PTGFRN PCNX1 ACSL6 ADGRB3 TNFAIP8 SLA2 NUCB2 STXBP4 TEKT2 GUCY2D PFKFB3 PJA2 MDK OR2B6 TRIM27 ST7L FIMP1 SZT2 ZBTB7B PPP1CB DLX2 CHADL YRDC KLF17 XPR1 NKAPL MEF2C FAAP100 EPO KATNAL2 MRPS33 GNB1L EXOC3L1 PRRT2 KIF5B EMC2 MCM3AP HSF4 FAM135A SYCE2 ALMS1 NUTF2 H2AC6 APBA1 SECISBP2L MAP2K5 TNRC6B CATSPERE MAP3K11 QRICH1 KDM4B FANCL ZNF821 TTBK1 GDNF ZNF281 ZNF280D NIN PTPRH NTM C15orf61 SEMA4G NCOA7 FRMD4B GABARAP COL2A1 INA RPS25 PLSCR5 JAM3 SIPA1 RAD51B ATP5MC2 EMSY TCHP EFEMP1 SLC7A6 TLCD3B HRAS TTC14 PXDNL TMED4 RSPH9 ALDOA PLCD3 TIMP4 CMKLR2 FNDC4 SERF2 RNF213 PTK2B TBX6 ZNF800 CEBPZOS NDUFA6 GPHA2 CLASP2 KRTAP5-4 ETF1 CEBPD HSPE1 ADAMTS7 IGF2BP2 ATG2A TWNK IZUMO1 CD14 FTCDNL1 KCNG1 INO80D YTHDF2 CORO7 CSMD1 FAM13B PIGO RFX2 PLEKHA7 TEF L3MBTL1 ZCCHC8 KCNAB3 LY75-CD302 ATP1A2 CYRIB VPS4A DCC IREB2 IARS1 PCDHA2 TRPM6 CDK10 NDUFC2-KCTD14 KIF27 DCBLD1 ST3GAL3 MYOT SND1 BTN1A1 BRSK2 XRCC6 ZW10 LCAT SLC2A4 SPATA33 KLHL3 C1orf122 TRPC4 UFD1 PRIM2 DNAH12 MRPS18A IP6K2 INPP5J ASIC1 PLCB2 KCNS1 CALR FANK1 MAJIN SLC25A12 ERBB4 SMTN ZDHHC5 SLC25A20 GRAP LACC1 VPS33B NDUFA13 CHST6 MAP3K6 PPM1L COX5B DNAH1 BRWD1 MPV17 DENND4B ERBB2 STAT6 RMND5A NAA11 SELENOH NMRAL1 SRGAP3 EXTL2 CLIC5 CLCN3 TIE1 CLDN7 DMRTA2 DLG4 PRR13 PTPRG ARHGAP21 PRORP MAP1A ANKK1 ZNF804A PARP6 UPK2 RNASEH2C PFKFB4 ENTPD4 SLC39A14 ZHX3 PTK7 MAP7D1 WDR76 XPO1 SFN C17orf75 PRSS16 C11orf87 KIF21B CXCR5 FAM120B UROS KCNJ3 EMX1 HNF1A COX11 DDAH1 GATAD2B SH3PXD2A KIAA1614 DOP1A MYH6 TMEM170A SLC25A40 C4orf33 SNF8 NAA40 NCAPD3 OR2H2 GLT8D1 UPK1B MED15 HELLS SNX20 PCCB BLTP3A ADAMTS19 IL12B NDUFC2 TNFRSF11A IQCH RASIP1 LSM1 CDC42BPG TRAPPC3 TYW5 KIF20B SDCCAG8 SULT6B1 NCK1 RBM26 NAA80 ARHGEF11 NR0B2 STAU1 IGF2BP3 RCBTB1 IGF2BP1 FBXL8 ADGRL3 C11orf58 METAP1D NPM3 POM121L2 NPAS2 ZBTB37 PHETA2 HOOK2 ZNF765 ZNF860 SPHK1 COASY EFNA5 CHRNA3 ZNF292 PLCL1 TTC28 SMPDL3A PITPNB KIF2C REEP3 ABCC8 SP1 AS3MT ARL17B PCBP3 TBXAS1 CNIH3 LIN28B FUT9 NHLH1 FBXL13 KALRN HSD17B4 ZNF23 GNL3 BICD2 DDX56 CLVS1 CD34 C3orf70 MARS2 PSMB10 SLC26A6 MAGI2 DAND5 CEBPZ ASB15 PPP2R2A ATXN7 DCHS1 ADAMTSL3 PTBP2 MTRFR FBXL16 GFI1 CYP2C18 CAMK2B NCSTN PTGIS STAT5B PP2D1 MFAP4 ATPAF2 SPI1 VPS33A SPMIP3 KLF12 ATF7-NPFF SIRPB1 CD47 ARID1B STAT5A GOLGA6L4 MYO1H ROR2 ZSCAN9 TSSK6 CPT2 NFIX OR12D3 STAB1 GALNT2 RIPOR1 ZMAT2 LEMD2 GABRG2 NPAS3 PLAAT3 TCF4 ZNF536 KCNN3 PTPRK PCDHA5 RERE SPPL3 DDX28 DAGLA PARD6A CALCOCO2 HTR1E LSM12 ARC BACH2 ELAPOR2 FBXW4 AP4S1 MTUS2 GABBR1 ALX4 UBD SORCS3 RANBP1 RNF126 DMGDH SUPT5H CLDN10 DDB2 SPA17 RNF43 BDNF JSRP1 PTK6 CKAP5 H2BC4 NLRC5 NUDC LPIN3 CLIP1 TM4SF20 GPR135 CDC45 TMEM208 PCNX3 TCP11L2 MRPS14 RMI1 UBE2V2 DZIP1 CLDN25 COX14 IFNK SNCA HAPLN4 KMT2E FAAP20 SPG7 STON2 LRRC70 MLF2 MIS12 CSE1L CERS5 UBE2Z ELOVL3 PPP1R1B PHYKPL ATXN7L3 HDAC5 ZGPAT ETV5 E2F4 ATP2A2 XPO5 SUGP1 NEGR1 PLCL2 ADAM15 BTBD9 TKT GCKR KLRG2 PDF KAZN SYN3 C12orf76 DLG2 ZFPM2 NDUFAF3 AKAP11 BMPR1B DDX20 WDTC1 ABCB1 DCLK1 BTN2A2 RETREG3 ANKRD13A NDUFAF7 MAPRE3 TRPC4AP DGKI WBP1L LOXL2 ATP2B2 VPS26B NTAN1 CTCF ELAC2 RHBDL3 ZSWIM6 QPCT RWDD2A ZCCHC7 NGEF RPS27L DHX33 SCLT1 MYT1L MYCL HIPK2 SOX5 FAM178B DHX32 EYS SYTL1 CCDC158 CHST12 NDFIP2 AP3B2 FES UBE3B MYH7B ZAP70 C10orf95 SMIM15 SBF1 BTRC P2RX4 MUSTN1 FMNL2 UBE2D3 FRMD5 PRR12 OST4 TRABD GIGYF1 H2BC13 MED8 ZSCAN16 MAN2A1 ZNF184 CTNNAL1 SETD5 TUBG2 FAM221A L3HYPDH NR2F2 DNAL4 GID4 RPS6KL1 CADM2 NUP88 G6PC3 DYM UBXN2A HSF5 NALCN PLA2G15 ZFHX3 TMED6 ESPL1 TMEM161B SLK GLI3 ACAT2 GALNT10 TMPRSS5 MACF1 ARL11 PRDX2 RING1 HCN1 CD101 STBD1 FANCG SLC27A3 ESAM ZC3H8 MRPL10 TMX2 ASPHD1 TTC7B THBS1 HAS3 FUT2 UBE2D2 ALPK3 TMEM182 NEDD4 RALGPS1 SLC24A3 ZSCAN23 UBTF HVCN1 SLC66A2 CUTA CAPN8 LEKR1 INAVA TXNL4A HYAL3 ACP2 UNC45A SPDYA SELENOM NPTXR NRBP1 DLL3 EFNA4 DYSF MYO1B KCNMA1 U2SURP SCAF1 HSCB CLMB ROBO1 RAD23A PFDN5 KYAT1 CNOT1 ARL6IP4 MATCAP1 TECPR2 MOB4 DPP4 MLXIP GBP6 WNT8B EDC4 TRPV4 ACO2 PEMT THSD7B HYAL1 RSRC2 EIF5 CHURC1-FNTB HAPLN1 FSCN2 OPCML VCP IL21 GABBR2 CAMKK2 GIP ZDHHC18 RUFY1 YPEL1 RBM25 FAM177A1 EFHB PLXNB2 ZAR1 NAPEPLD NUFIP2 TOGARAM2 LIME1 H1-1 INKA2 SYT5 ZDHHC14 SCGN MRPL32 TBC1D14 SPATS2L ARMH3 OGFOD2 NAA16 SHISA8 HYI ZNF197 GADD45GIP1 TVP23B CREB5 CTDNEP1 ARMC10 ANKRD61 AGO3 ASCL1 RBMS3 INO80E KCTD19 STIMATE PNMT ZSCAN2 ANK3 COPA FAM114A2 CDK5RAP3 PNLDC1 PHF11 LGSN SPAG16 ADAM10 EEF1B2 WDR49 YBEY CAMSAP2 TMEM214 SLC32A1 FOXO6 RBFA FAHD2B ARHGAP44 TRNAU1AP NPY2R PPP1R16B MEI1 ALG12 SMLR1 TTLL1 ZNF592 KIF17 PKD2L2 FPGS RAPGEF4 ASB14 PPP4C PKM ARIH2 YJEFN3 DTNB SLC4A10 MRPL33 YPEL4 CYP2C9 SUN2 OR4B1 TMEM219 HYKK SGCD STK17B NPLOC4 RANBP10 CNIH4 IK DPYD YPEL3 MARCHF7 GCH1 SYT13 SKOR1 MARVELD3 CNTN4 PLCG1 MTMR4 PC SELENOO NRAS LRRC43 PLEKHO1 PROX2 MAZ B3GNT4 GNAI1 SPOUT1 CDC42 CDK2AP1 GRID2 RTN4 ATF7 BNC1 DNAJC11 PCLO IL3 ZBED4 RNASE4 USP34 CBX6 SNAP91 ERLEC1 GALK2 ANK2 DENND6B HSPD1 TBL1XR1 RRAS HECW1 CD46 TACC2 SESN1 EFR3B PTPRF PSCA FAM47E-STBD1 RCOR2 ORC5 AIMP2 AKAP10 ZDHHC1 JTB C2orf69 GRAMD1B TTYH3 RARG ACTG1 PHF23 CHD3 TLCD4-RWDD3 DIMT1 DBNDD1 C19orf25 VPS37A DLST CSDC2 FOCAD WDR43 DPEP3 CBFA2T3 MANEAL MITF ARMC2 NSD3 SLC8A1 TOB2 EEFSEC DARS2 NCAM1 PLEKHG4 CHAMP1 PPP1R13B WHAMM MAX GNAS ZSCAN12 TGIF2-RAB5IF PBXIP1 CNN3 KLF1 DRC4 TACC1 ARHGAP15 RAD9B PPP1CC SEPTIN9 SMIM2 CCDC90B P4HTM SRF DLGAP4 CPNE8 FMC1 PRKAR2A INHBA TBC1D13 LTBP3 CLU TCF20 VPS9D1 MINDY2 ZKSCAN8 UCN2 ZNF823 LMAN1L RPS16 B4GALT4 SP7 TBX1 KCTD14 KLHDC8B TCTN1 CERT1 ZFYVE21 MRPL14 PDZRN4 LRRN2 C16orf86 LRRC46 HCAR1 RTN1 PRMT1 KNTC1 SDHAF4 SOX2 HIF1AN NXPH4 GCDH TIPE3 FAH ILDR2 CYTH3 SNORC KLHL21 UGT8 KLHL2 RTEL1 DUS2 H2AC1 PLXNA2 SLC45A1 SHC1 CPEB1 OVCA2 MAP9 FCN3 SNX3 HACD4 PHF13 SPECC1 SANBR LINGO1 PPTC7 PDCD10 AKT3 ARHGAP1 RASSF1 NDUFAF2 BARHL2 AMBRA1 SLC12A4 SNU13 PHF1 HCN2 SLC9A5 NAGA CAPZA1 ELOVL1 OR2B2 PITPNC1 TMTC1 ANKRD9 ATOSB MOB2 C12orf43 BCL11A CFAP184 SPATA19 NUP50 ACD MMAB XRN2 MMP16 NOLC1 SLC8A3 BNIP3L VPS45 ACYP2 TLR9 GRM1 RNF180 KCNQ5 KMT5A TRAPPC4 TRPS1 LRRC17 DPEP1 SOCS4 SLC6A11 MRPL18 UBXN2B IMMP2L PCMTD1 EP300 PROCR TANGO2 TET2 HECW2 ENDOG RFWD3 HMGN4 JKAMP ANGPTL2 PSME4 PRPSAP1 CCDC54 NAV3 UQCRC1 GRIN2A RAPGEF6 YOD1 LUC7L2 COXFA4L2 ACTR5 WDHD1 BRINP2 EPHA5 GSX2 MACROD1 STX18 LSS EEF1A2 TMEM101 CENATAC RUNDC3B CAPN2 NAGLU CLUH TMEM178B HTR3B CATSPER2 MED30 MRPL43 BCCIP POP7 OTUB1 SLC10A6 SOX6 BTBD1 ARL2 CACNA1C AP4E1 MLN PUF60 CRK TADA1 DENND6A KLF6 AGAP1 RANGAP1 SLC67A2 UQCC2 PSMB4 TSPYL6 TWF2 CTNNA2 ALG8 ADSS2 TRIM35 SREBF2 EIF3E CKS1B TAS1R1 MSI2 CACNG8 C3orf62 SPON2 DYRK1A REV3L ABHD2 ARMS2 CILP2 CNPPD1 PCBP2 KDM4A TDRD10 BTN3A2 IFRD2 POC1B EDEM2 H4C11 GIGYF2 TLCD4 ZNF318 H2BC5 CNTN2 SLC12A5 THOC7 SPATA31G1 SLC61A1 VSIG2 CLP1 IPO11 BAG4 SH3RF3 RAB13 CCDC134 ELAVL2 PYY ZFP69 PALS2 ZNF408 CA14 SLC9A1 PACSIN3 HMGCR SLC2A4RG

Column: 41467_2024_46817_MOESM4_ESM.xlsx-15_cFDR_genes-Unnamed_12
Genes (14): FOXP2 ARTN DPH2 DUSP6 KDM4A ST3GAL3 B4GALT2 PCDH7 IPO13 PTPRF SEMA6D SORCS3 ATP6V0B SLC6A9

Column: 41467_2024_46817_MOESM4_ESM.xlsx-15_cFDR_genes-Unnamed_14
Genes (121): ERP29 FOXH1 OR4A47 B4GALT2 CACNG1 RMI1 C14orf39 SMARCA2 SLC25A22 NPAS3 RUNX1T1 CAMKV ZSCAN31 GKAP1 ZSCAN12 ATP6V0B TRIM64C NAA25 ARHGAP39 POU5F2 KAT2B CADPS2 RBM5 CACNG4 CD151 LRRC14 CCDC24 HNRNPK ZFTRAF1 KIFC2 NIM1K KDM4A KIAA0825 TFAP2B ACAD10 RPH3A ELOVL1 TIE1 ZNF521 MPL COL19A1 TONSL SLC6A9 KIF27 OR4C12 SZT2 BAK1 PTPRF MON1A SPAG16 RBM45 CEND1 DUSP6 CDC20 IPO13 MAPKAPK5 ZBTB35 GPM6A PIK3R3 C8orf82 MANBA TMEM116 SIX6 QNG1 ZSCAN23 MED8 MYRF MEF2C RPL6 HMGA2 CRACR2B TRAFD1 PTPN11 TRAIP NAA11 ARID5B ST3GAL3 ALDH2 CRIM1 DPH2 PCDH7 RPLP2 PNPLA2 SGO1 ANTXR2 PDE11A RBM6 HELZ ANO1 GPT DAGLA RECQL4 FEZF1 ABHD17C CUBN PIDD1 ARB2A ATXN2 ZKSCAN3 SLC33A2 AKAP6 MST1R FOXP1 ARTN LRRC24 FBXL17 IGF1R SEMA6D BRAP SIX1 FOLH1 RIT2 OR4C13 SCAND3 TFAP2D PPP1R16A FOXP2 HYI HECTD4 SORCS3 MAST2

Column: 41467_2024_46817_MOESM4_ESM.xlsx-15_cFDR_genes-Unnamed_18
Genes (109): UQCRC1 NDUFAF3 CALN1 CAMKV USP19 UCN2 ZNF140 SEMA3F SNX16 NCKIPSD ZNF382 CCDC71 RHOA KPNA2 PRKAR2A LAMB2 IP6K2 CIMIP7 FBXL15 GNAT1 NEDD4L AMT CADPS ARL17A XRN2 UBE2D3 LRRC37A2 ZNF850 MACROD2 INKA1 SOX7 CELSR3 PFKFB4 ZNF891 C10orf95 KANSL1 KMT2E ZNF566 NICN1 BNIP3 MANBA PLEKHM1 BPTF IP6K1 C17orf58 PPP2R2D ERI1 ZNF461 FDFT1 CRHR1 KDM7A SERPINA1 SNX7 AMIGO3 GMPPB IMPDH2 CUEDC2 SLC9B2 NSF MAPT ZFP14 ELOVL3 NFKB2 COL7A1 C3orf62 ZNF260 CISD2 ARIH2 DAG1 RBM5 ATXN1 RNF123 QARS1 NKX2-4 LRRC37A SRPK2 NEIL2 PITX3 QRICH1 KLHDC8B SPPL2C DALRD3 SLC25A20 STH P4HTM PKP4 RUNX1 TRAIP RP1L1 RBM6 GABBR1 FMNL1 ARL17B MST1 UBA7 BSN RSU1 IHO1 CCDC148 CDHR4 WDR6 USP4 GBF1 NOLC1 ZNF10 CTSB SLC9B1 ZNF268 PSD
